Paper: PMC8436928
Source: Rummagene, which extracts columns of genes from supplementary tables. Genes are given as human symbols even where the study used another organism, and not in the table's order.

Column: aging-13-203415-s002.xlsx-primers-Gene_Name
Caption: was amplified using an SYBR Prime EX Taq Kit with the primers listed in **Supplementary Table 1**
Genes (56): PPT1, APOOL, CPPED1, RAC1, ACAA1, SRP14, COTL1, COPB1, CHGB, FLG2, SCG3, FUCA2, CHGA, CD9, DYNLL1, TOR1A, WDR7, SCG2, CYB5R1, LAMTOR2, SOD1, PPFIA3, UNC13D, STXBP3, GOLGA1, EXOC3, ACTN4, MAPK1, NEU1, ANXA7, DYNLT1, APOH, THBS1, CST3, SEC22B, TRAPPC4, CSNK2A2, ANXA11, PGM1, MAGED2, CPE, AP1M1, PAM, PGM2, DDX3X, CALM3, TIMP3, MTMR2, CLEC3B, FTH1, RAB27A, STBD1, ABCA3, PTPRN, DBH, FAF2
